Paper: PMC8969749
Source: Rummagene, which extracts columns of genes from supplementary tables. Genes are given as human symbols even where the study used another organism, and not in the table's order.

Column: Table_3.xlsx-Sheet1-FCGR1B
Caption: with FcγRs using the co-expression analysis module in the UAICAN database and listed in **Supplementary Table 3**  Click here for additional data file
Genes (86): ADAM28, ADORA3, AIF1, ALOX5AP, AOAH, APOBEC3A, BATF, C1QA, C1QB, C1QC, C3AR1, CALHM6, CD14, CD163, CD33, CD4, CD53, CD84, CD86, CLEC4A, CLEC7A, CSF1R, CSF3R, CXCL1, CXCL6, CXCL8, CXCR2, CYBB, CYTH4, DOCK2, FCER1G, FCGR1A, FCGR2A, FCGR2B, FCGR2C, FCGR3A, FPR1, FPR2, FPR3, GAL3ST4, GPR141, GPR65, HCK, LAIR1, LAPTM5, LAT2, LCP2, LILRB1, LILRB4, MMP25, MNDA, MS4A4A, MS4A6A, MSR1, NCF2, NCKAP1L, NLRC4, PF4V1, PILRA, PLB1, PLEK, RASGRP4, RNASE6, S100A12, S100A8, S100A9, S100P, SAA1, SCIMP, SIGLEC5, SIGLEC9, SIRPB2, SLAMF8, SLC11A1, SLCO2B1, SPI1, STAC3, TBXAS1, TIPE2, TLR6, TLR8, TMEM154, TMEM71, TNFSF13B, VAV1, WAS
